Paper: PMC9421049
Gene lists read by software from the paper's tables and supplementary files (Rummagene). Names were converted to human gene symbols, whatever the organism studied; row order is not kept.

Column: Table_2.xlsx-Sheet1-CD69_downregulated_in_14_tumors
Caption: . Through GEPIA2 we screened the similar expression genes of CD69 and SBK1 ( **Supplementary Table 2**)  The CD69 and SBK1similar expression gene list from GEPIA2  Click here for additional data file
Genes (41): ARHGAP25, ARHGAP9, BTK, CCR4, CD2, CD247, CD28, CD37, CD3E, CD40LG, CD48, CD53, CD6, CLEC2D, DOCK2, EVI2A, EVI2B, GPR183, GZMK, ICOS, IKZF1, IL10RA, IL16, ITK, KLRB1, LCP2, LY9, NCOR2, NLRC3, PTPRC, PVRIG, PYHIN1, RASAL3, RGS1, SASH3, SLAMF6, SPN, TIGIT, UBASH3A, WAS, ZNF831

Column: Table_2.xlsx-Sheet1-SBK1_upregulated_in_23_tumors
Caption: . Through GEPIA2 we screened the similar expression genes of CD69 and SBK1 ( **Supplementary Table 2**)  The CD69 and SBK1similar expression gene list from GEPIA2  Click here for additional data file
Genes (42): ATAT1, B4GALNT4, BRD3, CBX1, DBN1, EHMT2, FAM171A2, FBXL19, GPC2, GPR137C, HNRNPA0, HSF2, LSM14B, MACROH2A2, MARCKSL1, MEX3A, MSANTD3-TMEFF1, MSI1, NCOA5, PATZ1, PRR3, PRR36, RCOR2, RNF40, SOX11, SOX4, SPATA31A3, TBC1D10B, TMEFF1, VANGL2, VPS72, XPO6, YPEL1, ZBTB12, ZKSCAN2, ZNF286A, ZNF48, ZNF627, ZNF629, ZNF738, ZNF764, ZNF821

Column: Table_2.xlsx-Sheet1-SBK1_downregulated_in_3_tumors
Caption: . Through GEPIA2 we screened the similar expression genes of CD69 and SBK1 ( **Supplementary Table 2**)  The CD69 and SBK1similar expression gene list from GEPIA2  Click here for additional data file
Genes (40): ANKRD13B, ANKRD63, ARHGEF26, BMP7, CAMSAP3, CBX2, CLCN2, DNMT3A, EFS, EPCAM, FAXC, FGFR2, FRAT2, H1-10, IGSF9, KLRG2, KNOP1, LGR6, LHFPL7, MEX3A, MPP3, MSI1, MYB, OTX1, PHLPP1, PRKX, PYGO2, SAMD12, SLC4A11, SOX2, SOX21, SOX4, SPAST, TCF3, TIGD3, WNK2, ZBTB7C, ZNF48, ZNF589, ZNF77

Column: Table_1.xlsx-Sheet1-Lung_cancer
Caption: all, we identified 283 DEGs in lung cancer and 133 DEGs in melanoma ( **Supplementary Table 1**)  Detailed list of DEGs in responders versus non- responders  Click here for additional data file
Genes (271): ACP5, ADAM8, ADCY1, AGTR2, ALOX5AP, ANKRD36, ANO4, APOBEC3G, AQP4, AQP9, ARHGAP40, ASAH1, ASGR2, ASTN1, ATOSB, B2M, B3GALT5, B4GALNT3, BCHE, BCL2A1, C19orf38, C1QA, C1QC, C3AR1, CADPS, CCL13, CCL2, CCL3, CCL3L3, CCL4, CCL4L1, CCL7, CCL8, CCNG2, CCR1, CCRL2, CD2, CD244, CD247, CD300A, CD300C, CD300LF, CD33, CD48, CD53, CD68, CD69, CD72, CD80, CD86, CD8A, CD8B, CD96, CEACAM3, CEBPB, CFD, CHAT, CHGB, CLC, CLEC12A, CLEC4A, CLEC7A, CMTM2, CREM, CRLF2, CRTAM, CSF2RA, CSF3R, CSGALNACT2, CST7, CTAGE15, CTSL, CTSS, CTSW, CXCL8, CXCR1, CXCR2, CXCR4, CYTIP, DAB1, DACH1, DDX60L, DKK1, DLX5, DSG1, EFR3B, EVI2A, EVI2B, FAM111B, FASLG, FCER1G, FCGR2A, FCGR2B, FCGR2C, FCGR3A, FCGR3B, FFAR2, FGL2, FGR, FLG, FLG2, FPR1, FPR2, FREM2, FSTL4, GALNT9, GCA, GFI1, GJB2, GLIPR1, GLMP, GLRX, GMFG, GNLY, GPC5, GPR65, GPR84, GPSM3, GRM2, GZMA, GZMH, GZMK, GZMM, HAP1, HAS1, HAVCR2, HCST, HIF3A, HLA-C, HLA-DQA1, HLA-DQB1, HLA-E, HOXB8, HOXB9, HOXC4, HOXD1, HPGDS, HPSE, ICAM3, IFI30, IFNGR1, IGFBPL1, IGSF6, IL18R1, IL33R, IL36G, IL4I1, ILDR2, ITGAD, ITGAX, ITGB7, KANK4, KCNAB2, KCNB2, KIF1A, KIR2DL4, KLRC1, KLRC3, KLRC4, KLRD1, KNG1, KRT14, KRT78, LAG3, LAIR2, LAMA1, LAT2, LCP2, LGI3, LHX9, LILRA5, LINGO1, LRP2, LST1, LY96, MAGEA11, MAGI1, MAP1LC3C, MCEMP1, MCOLN1, MEFV, MGAT1, MINPP1, MMP25, MMP8, MNX1, MS4A15, MS4A4A, MSR1, MUC20, NAV2, NCF2, NCF4, NCR1, NEFL, NINJ1, NKG7, NOTUM, NPY1R, OASL, OSM, P2RY13, PCOLCE2, PCSK9, PDCD1LG2, PDE1C, PDZD2, PENK, PGLYRP1, PIEZO2, PILRA, PLAUR, PLD5, PLEK, PLIN2, PLOD2, PNRC1, PPP1R1B, PRF1, PRODH, PTPN22, RAB8B, RASGRP4, RGS10, RGS18, RIMBP2, RIMS2, RNASE2, SAMD3, SAMD5, SAMSN1, SBK1, SCGB3A2, SELL, SFRP1, SFTPA2, SH2D1A, SH2D1B, SIRPB1, SLA, SLC11A1, SLC24A2, SLC25A19, SLC2A3, SLC38A11, SLC39A2, SLC39A5, SLITRK2, SMAD6, SNX10, SPINK5, SPP1, SRGN, STAT4, STX11, TAGAP, TEAD4, TFEC, TLR4, TNFRSF1B, TNFSF13B, TNFSF8, TREM1, UGT8, VIL1, VNN2, WNT11, WSCD2, ZBP1, ZDHHC11B, ZFYVE28

Column: Table_1.xlsx-Sheet1-Melanoma
Caption: all, we identified 283 DEGs in lung cancer and 133 DEGs in melanoma ( **Supplementary Table 1**)  Detailed list of DEGs in responders versus non- responders  Click here for additional data file
Genes (125): ABAT, ACSM5, ADAM12, AGMAT, AGT, ALDH1L2, ANKRD55, ANXA13, APCDD1L, ASS1, BACH2, BLK, BLNK, BTLA, C3, C4A, C4B, CARD11, CCBE1, CCDC8, CCL21, CD22, CD37, CD69, CD79A, CETP, CHI3L2, CLU, COL11A2, CORO1A, CPS1, CR2, CRHBP, CXCL13, CYP19A1, CYP2J2, CYP39A1, DDIT4L, DPP4, DTX1, EFHD1, ENTREP1, ERRFI1, FAM177B, FCER2, FCRL2, FCRL3, FDCSP, FUCA1, GAPT, GATM, GCSAM, GP1BA, GPC1, GPR18, HAMP, HBA2, HBB, HES4, HLA-DOA, HSD11B1, HSD17B6, HTRA3, IRF6, IRF8, ITIH5, JPH1, KCNJ13, KHK, LAMC3, LDHD, LIPH, LRG1, LTB, MAT1A, MLXIPL, MMP2, MS4A1, MXRA8, MYO7B, NELL2, NHS, NIPAL1, P2RX5, P2RY10, P2RY8, PAX5, PCDHAC2, PDE4C, PLA2G2D, PLCB1, POU2F2, PPP1R16B, PRPH2, PRRG4, PRSS22, PSCA, PSD4, PTH1R, RAMP1, RGS5, RNF128, RTTN, S100A8, SBK1, SCG2, SLC26A4, SORCS2, SP140, SPAG4, SPIB, ST6GAL1, STAC2, STC1, SYT7, TDO2, TESPA1, TLR10, TMEM154, TNFRSF13C, TTC9, TYRP1, UCHL1, VIPR1, WDFY4

Column: Table_3.xlsx-Immune_checkpoint-Unnamed_1
Caption: immune checkpoints in most TCGA tumors ( Figure 5A , Supplementary Figure 1A , **Supplementary Table 3**)  Detailed results of the correlation between CD69 and SBK1 expression levels and immune checkpoints  Click here for additional data file
Genes (60): ADORA2A, ARG1, BTLA, BTN3A1, BTN3A2, CCL5, CD27, CD274, CD276, CD28, CD40, CD40LG, CD70, CD80, CTLA4, CX3CL1, CXCL10, CXCL9, EDNRB, ENTPD1, GZMA, HAVCR2, HMGB1, ICAM1, ICOS, ICOSLG, IDO1, IFNA1, IFNA2, IFNG, IL10, IL12A, IL13, IL1A, IL1B, IL2, IL2RA, IL4, ITGB2, KIR2DL1, KIR2DL3, LAG3, PDCD1, PRF1, SELP, SLAMF7, TGFB1, TIGIT, TLR4, TNF, TNFRSF14, TNFRSF18, TNFRSF4, TNFRSF9, TNFSF4, TNFSF9, VEGFA, VEGFB, VSIR, VTCN1
